Source: Rummagene, which extracts columns of genes from supplementary tables. Genes are given as human symbols even where the study used another organism, and not in the table's order.

Genes (10): AURKB, BUB1, BUB1B, CCNA2, CCNB1, CCNB2, CDK1, KIF11, NCAPG, TOP2A
Column: fonc-12-1038925.nxml--Gene_symbol
Caption: CCNB2, BUB1B, NCAPG, and KIF11, were identified using the analysis of PPI network ( **Table 3**)  The correlations between the representative 10 Hub genes with SKA1/2/3 in HCC patientsCDK1CCNB1CCNA2TOP2ABUB1AURKBCCNB2BUB1BNCAPGKIF11

Paper: PMC9684634
